Paper: PMC7840007
Gene lists read by software from the paper's tables and supplementary files (Rummagene). Names were converted to human gene symbols, whatever the organism studied; row order is not kept.

Column: pone.0245362.s003.docx-0-Gene
Caption: and ovarian cancer families [41]. The full list of genes investigated is shown in **S3 Table**  Known cancer predisposition genes frequently investigated in hereditary breast and ovarian cancer families.(DOCX)  Click here for additional data file
Genes (37): BRCA2, NBN, PMS2, MLH1, CDK4, BRIP1, SLX4, FANCC, ATR, FANCM, STK11, PTEN, RAD51D, APC, ATM, MUTYH, TP53, SMAD4, XRCC2, VHL, CDKN2A, CHEK2, EPCAM, CDH1, MSH2, PALB2, BLM, ABRAXAS1, MRE11, BRCA1, BMPR1A, RAD50, RAD51C, MSH6, NF1, BAP1, BARD1
